Paper: PMC12357954
Gene lists read by software from the paper's tables and supplementary files (Rummagene). Names were converted to human gene symbols, whatever the organism studied; row order is not kept.

Column: 41467_2025_62346_MOESM4_ESM.xlsx-Figure_2-Biomarker
Genes (28): ATM, BCL2, CD14, CD163, CD274, CD34, CD38, CD4, CD40, CD44, CD68, CD8A, CR2, ENTPD1, GATA3, HLA-A, HLA-E, ICOS, IDO1, LAG3, MPO, PCNA, PECAM1, PTPRC, THBD, TIGIT, TP63, VSIR
